Paper: PMC7583913
Gene lists read by software from the paper's tables and supplementary files (Rummagene). Names were converted to human gene symbols, whatever the organism studied; row order is not kept.

Column: ijms-21-07089.nxml--Unnamed_0
Genes (7): TIMP1, MMP2, MMP15, MMP3, COL1A1, MMP9, COL7A1
